Gene lists read by software from the paper's tables and supplementary files (Rummagene). Names were converted to human gene symbols, whatever the organism studied; row order is not kept.

Genes (6): BAG6 C6orf47 CLIC1 GPANK1 MSH5 PRB3
Column: v1.xml-Table_4-Config

Paper: PMC13702270
